Paper: PMC10933158
Gene lists read by software from the paper's tables and supplementary files (Rummagene). Names were converted to human gene symbols, whatever the organism studied; row order is not kept.

Column: 18_2024_5162_MOESM1_ESM.docx-1-Gene_name
Genes (13): CDK4, DEFB1, DEFB4A, GLP1R, GLP2R, GPBAR1, MCM2, MCM3, MCM4, MCM5, MCM6, MCM7, S100A6
